Paper: PMC9145053
Source: Rummagene, which extracts columns of genes from supplementary tables. Genes are given as human symbols even where the study used another organism, and not in the table's order.

Column: microorganisms-10-00887.nxml--Model
Caption: the best combination of settings (DA and hyperparameters) to define eleven final ML models (**Table 2**)  Optimized final models obtained with 100 random iterations of data augmentationFitF1F2F3F4F5F6F7F8F9F10F11
Genes (9): ATP5PF, F10, F11, F2, F3, F5, F7, F8, F9
